Source: Rummagene, which extracts columns of genes from supplementary tables. Genes are given as human symbols even where the study used another organism, and not in the table's order.

Genes (35): PTPRN2, SOCS5, SYCP2L, PRKACG, CDH16, ATG13, GGA2, PRRT4, SNX31, DOK3, H3C11, VWCE, MYBPC2, C1QL1, PRDM16, CTNND2, SERPINF1, ANKRD33B, SLC16A14, PITX1, IGF2BP3, RUSC1, CDS2, TBPL1, YY1, DBNL, PRDM6, FAM120B, NRG2, PTPRS, PLA2G7, RGL3, NCMAP, CLIC6, DLX4
Column: 11060_2024_4741_MOESM3_ESM.xlsx-DMP-UCSC_accession_name

Genes (13): SERPINF1, CLIC6, TBPL1, FAM120B, CTNND2, SOCS5, CDH16, PITX1, VWCE, PTPRS, SLC16A14, MYBPC2, RUSC1
Column: 11060_2024_4741_MOESM4_ESM.xlsx-Corresponding_methylation_sites-Unnamed_1

Genes (958): EIF2S3, CAV2, MRPS22, CCND1, FOXN3, SRF, SORT1, MRPL38, FGFRL1, NR0B2, TUSC2, COPS8, TRAF3, BCL9, FMO2, CLGN, LDB3, HLA-A, ME2, TTK, ANKRD42, MAP1A, L3MBTL1, PLA2G12A, MATN2, TBC1D9B, IL22, MEIS3, RNH1, CTSO, ZNF485, RPS19BP1, H3C12, XAGE5, TM7SF3, TAF1B, PRPS2, S1PR5, A4GALT, SCD, SP1, CDH26, SOX17, P4HB, TSC22D3, PHKG2, OR3A1, EXOSC9, CENPA, CCDC138, LPCAT3, PPP2R2D, SLC12A7, TBC1D4, SYNE2, MADCAM1, THEM5, CRH, PFKL, MYL5, HPGD, ERAP1, PRR18, TTC8, NOTCH4, SIGLEC10, LAMP2, MAP3K7, NUP205, HDAC8, STK31, CABS1, TFPI2, EGR2, NIPSNAP2, CEP250, TMEM81, DHX40, TFE3, GJA3, FXYD5, CILP, SLF2, F12, MTUS1, SPOP, CEMIP, PITX2, ADORA3, MGMT, DKK1, DPYSL3, PRDM4, AQP5, NTF4, SIX3, PHF10, CDKL5, LMX1B, MMP14, CHRNE, RERG, DECR2, CALM1, TOP3B, NRG1, NRDC, TBX1, ANXA2, MYCL, RPS4X, BCO1, KIF11, OASL, PDE5A, ELAVL2, NRIP2, AANAT, ST8SIA2, VPS4B, FOXD1, FASLG, DIPK2A, STXBP3, SLC12A8, IGBP1, ST3GAL1, IFT46, MRS2, KLF4, KCNQ1, SLC22A13, MYT1, NOX4, CTAGE1, MNDA, IRX5, RASL12, AP2S1, AK7, F13A1, SLC10A4, LAMA1, GGT5, CDH24, DMC1, PI4KB, SLC9A6, ENTPD8, TRIM25, PADI2, TRAF3IP2, OSBPL5, C11orf42, MICU3, PON2, CTSB, CD320, SH3GL2, DMRTB1, KLF5, TMEM101, SOCS2, STK4, NEFH, CHD5, C4BPB, DCC, DNM1L, CCDC86, INSIG2, TOMM34, SLC15A2, SDC4, ANKRD35, RNF125, SNX7, ARL8A, RCAN3, CASQ2, BRS3, PFKFB1, ZNF614, EMP1, CLDN2, SYT6, RHOXF1, C1orf159, DHX58, ZNF296, FXYD3, ITGA4, HIF1A, SSR2, SGK3, NUDT14, NUP54, HIC1, LCE1A, ELK1, H1-3, MYO18A, TMEM38A, SEC61A2, CHST4, AP3M2, ENOSF1, NPBWR2, MOSPD3, GEMIN8, STX11, BTNL2, HOXB9, SRRM3, CCR6, MAGEB4, VDR, MBNL2, GALNT5, SPARC, NACC2, SRGAP1, KNCN, CYP2W1, ELF5, GLT8D2, PIGV, BCORL1, MLX, STAP2, MID2, TAGAP, KRT82, OR1A2, C1QC, MDFI, ZFAND5, TM2D3, HTATSF1, GRM7, SEMA6A, PKN1, FOXF1, RASD2, PYCARD, MAPRE2, NUDT16, MACROH2A2, ACTG1, CCL22, ZACN, CILK1, CHRNB4, PTCH1, TM4SF5, POLE4, RELA, DTD2, TMTC4, SLC17A7, PORCN, DAPK1, MAP1B, GRIK2, STXBP2, PHKG1, CAD, RB1, ADAMTS14, SLC16A5, NEK3, PDE1C, GRWD1, EN1, STX18, CEP85, OPA3, CALCA, HMGB3, DOCK1, FANCG, TFAP2C, ATP10A, CNIH2, XKR8, ARRDC2, FGFBP1, ZNF426, FGF3, NUDT12, ZNF580, SMARCD3, NDUFS5, KLF16, MAP7, MTO1, CYB5R2, TMEM165, ENAH, CAPG, GABRG2, DACT3, RPS6KC1, PIP, VBP1, TMEM100, IFT81, CILP2, PCDH7, LCLAT1, SSTR2, ABCG2, VSIG4, BPIFA1, C1D, LRP5, BRI3, ALDH16A1, KLHDC7A, CYP1B1, SPRR1A, GTPBP10, PXDN, MMP16, NR1H4, VSTM4, IFT27, GLRA1, GLMP, AEBP1, LY9, RBM39, GALNT3, ADRA2B, PCOLCE, ADHFE1, ZKSCAN5, MDP1, ITPRID2, CYB5R1, SERPINB2, XIAP, MEAF6, GABRB1, CYSLTR1, SRBD1, PHLDA2, SLPI, FAM20A, PGRMC2, FAM241B, PDE1A, P2RX7, ZNF23, LEFTY2, IL36R, SQOR, CD248, AIG1, C9, KCTD5, S1PR1, SLC25A22, TSLP, DDX6, FKBPL, CFAP206, RPL10A, KRT19, TNFSF13B, MARCKS, UCP2, MGAT5B, IGFBP7, E2F1, SUV39H1, SLC9A2, OVOL1, EML2, SYT8, NEMF, SRSF6, TMEM92, POU2F3, ZFP64, DUSP9, GABBR2, TMEM139, CISD1, HAPLN3, DIAPH2, PGLYRP2, EDEM3, DNAJC27, FOXN1, NEUROD1, NAPB, RNLS, CORO1A, CPZ, RUNX3, BACH1, PRTFDC1, TYMP, DMD, IRS4, MX2, STK40, RPUSD2, GATA4, IGFBP5, AIFM3, H4C4, SLC7A1, GREM1, FBXL22, HNRNPD, UGDH, DAB2, POU5F1, HLA-F, TTI2, KNDC1, STOM, APOA5, PSMD11, GDF7, SYNGR1, TOB2, NIPAL1, ADCY4, KIF17, ALDOC, MECOM, TBCD, VSNL1, ARMCX6, ASF1A, NXPH3, TP53INP2, OR1A1, AVPR2, BBS5, CRLF1, SLC35F6, CPNE6, ADO, NLRP6, WFDC6, VWA5A, C14orf132, PTGS1, KHDC4, CYP2R1, EPO, ADRA2A, TPSB2, BICDL1, CRYBA2, LONRF3, COL17A1, STAG2, MATCAP2, GASK1B, SCARA5, PLXNA4, POU3F1, TMEM185A, GMFG, SERPINB8, TESMIN, VIL1, STXBP1, HS3ST1, BMERB1, GNMT, ATP9B, PCDHB2, DLG2, SLC25A35, NPDC1, DDX52, RNF181, PLEKHG6, TANGO2, BNIPL, DDAH2, PAPPA, PLA2G4E, JADE3, TRAF4, APOBEC2, PTP4A3, MIER3, TRIM45, ACSBG1, ZNF180, TLK1, DLX5, IQCF2, HPDL, ADORA2B, ANOS1, ARRDC4, CST8, NETO2, BBC3, KBTBD8, MRPS2, BCAT2, KLHL35, NEO1, USP51, UNKL, CYP24A1, MAL, ZNF471, AGT, IGSF9, URI1, ZNF678, LAP3, TSR2, ACYP1, ZCCHC24, CDK5R2, NTRK2, NEFL, ENPP5, CLIP2, STAC2, CXCR4, PRSS21, PRC1, RIPK4, PEX26, PELI2, HPS1, PCGF3, MSH4, COMP, ADAMTS15, DNASE1L2, LRP2, FABP3, ITGBL1, DENND2C, NAALAD2, BET1, KAT5, SMARCA5, MMP24, BCLAF3, AMMECR1, WIPI1, MGST2, ST8SIA5, ZHX3, CLEC11A, IFNG, STAM, CELF6, CDK17, MYLK2, IFIH1, LMAN2, TAMALIN, RASA2, GABRE, ZSCAN22, SMARCD2, WDR6, CIITA, SUPT4H1, COMMD5, PVR, VWA1, RTP1, KMT5C, XKR6, LRRN4CL, CHRDL1, MCRS1, SPPL3, ADAM21, UNC45B, ANKRD39, ERCC5, EFNB1, CTDSP2, HSPB2, EPSTI1, ETFBKMT, PLIN2, AIFM2, CRABP1, TRPV6, CPNE8, FAM180A, NCOA4, PPP1R13B, PTPRN, ZNF556, PTPRO, COL9A1, ABCF1, ISYNA1, ZNF501, H4C16, TRIM63, SPRYD7, CTSV, PPA2, DAAM2, SFRP5, NXF3, SLC18A2, PAK3, ZDHHC14, ZNF157, EIF3A, MPG, FLNC, BLOC1S3, IL1A, ERC2, CAB39, SMAD2, GCAT, PLEKHF1, DES, PPT2, SVOPL, XAF1, CSNK1G1, OAS1, PAXX, YBX2, WIF1, H3C3, ARSA, CELSR1, SSUH2, TARS3, CARD11, RAB33A, GALT, ALX4, SLC22A3, CASK, CNKSR2, KCNG3, CPNE3, RNF141, H2BC5, CAV1, SHC3, MT1A, PAK5, HLA-DRA, CAVIN3, RET, TMEM119, FAM151B, ANAPC4, DSC1, DAND5, SEMA3C, RRS1, FUNDC2, NEK4, GDNF, TNNT1, SEMA4G, MTDH, TMEM11, CHFR, MUC5B, SLC35E3, HAPLN2, ZNF200, RPLP1, CMAS, BEX1, SACM1L, H3C11, GLUL, SERPINA1, MSX1, TMCO6, CRAMP1, XPNPEP1, ANTXR1, DUSP1, C14orf93, DMRT1, FMOD, HS3ST3B1, C6orf141, PSMA3, ALG8, PLA2G7, C1QTNF3, ARFGAP1, DSN1, TRRAP, WHRN, RFLNA, HELB, TLL1, EMD, FRK, FLVCR2, EPS8, IL5, SLC40A1, APEH, ASB4, QARS1, SEL1L3, HLA-C, DGCR8, PTK7, SLC27A4, SEMA5A, CD164L2, RDH8, APBA2, ADCY1, TFF2, PLD6, PTH2, RAB34, VWC2, PTPRE, IDH1, NME6, BIRC3, PIK3CA, PEX5L, CLIC2, PRR22, STEAP3, FGF20, IL6ST, SLC5A1, EGFR, CD300C, PCDHB1, CBFA2T3, RNFT1, P2RX5, NDUFC1, LY6G6C, NSD1, ADRB3, JPH3, DLX3, PPEF1, KIF6, COBLL1, IPO7, RNF149, IL17RA, SST, SLURP1, LST1, RBP4, CTDSP1, MAGEC1, BACE2, IL2RB, ZNF91, ZNF19, TMEM182, MUC7, PAPSS1, ARR3, VAV1, FIGN, GTF3C5, HNF4A, CAMSAP1, CHN1, BMS1, ITGA5, GFI1B, CHUK, MSANTD3, ZBTB33, PCDH12, DNHD1, PGM2, APOL6, PRDX4, ERBB3, PLS3, GANAB, NSUN5, CPVL, GNAS, SMAP1, CXCL1, CRHR2, NMI, ATP4A, MOB3C, RFESD, RNF207, ACTL6B, HEPACAM, MAGEE1, NDUFC2, ZNF324, HGF, CHST7, HOXA5, RNF39, FCGR3B, TRIM17, FOXO4, LGALS3, NTNG1, ABCB11, MEDAG, TCN1, RBP1, MOS, PLK4, GALNTL5, HPSE, CCDC8, CRMP1, TNFRSF17, KIAA0040, REPS2, SLC2A11, ARAP3, ZNF570, PPP2R2B, CLIC5, NRM, BAX, SERPINA10, CDC42EP3, SKIC8, TRH, GSX1, TOMM40L, ARMC1, G0S2, LGALS7, FKBP11, NFATC1, FXYD7, KLRG1, FGFR4, ADSS1, ZNF224, MS4A1, FAM9B, TPO, ARIH2, ELK3, ZNF696, MOV10L1, TSPYL2, CLSTN3, TNP1, MIF4GD, NLRP2, ZNF335, RDX, RHO, KLC3, PKDREJ, HYLS1, IQSEC1, HSD17B11, HRC, TGFBR2, NRSN2, PCMTD2, EGF, ARHGEF7, CACNB2, PCSK1N, TSLIG3B, PEX5, AKAP1, NOG, B4GALNT3, KCNB1, MAPK8IP2, PYGO2, ATP6V1C2, SYNJ2, FOXC2, CCDC198, CTDSPL, IDH3B, ARHGAP12, FBXO28, PRR30, LTBP2, GYPC, SLC27A6, KRT20, ETV1, CSF2RB, CACFD1, TP53I11, PAH, PYCR1, HOXD1, BCAS1, USP6NL, IDI1, TMEM229B, TMC2, TRAPPC9, WNT5B, OVOL2, IVD, SCUBE3, TACSTD2, LPAR1, GH2, GLRX, KLHDC4, CNIH3, TKTL2, KREMEN1, CHMP4C, CBX7, CSRNP3, ZNF350, NAV1, NDRG3, EXOC3L2, LTK, LTBP3, WDR41, KLK10, GJA4, ZNF600, MYO3A, RPS24, GALR1, GRIA3, PCNX1, ACVR1C, STK10, PLXNB3, PPP1R3A, MRPS30, RAB32, CLEC3A
Column: 11060_2024_4741_MOESM4_ESM.xlsx-Different_Methylation_sites_in-Significantly_different_methylated_gene_positions_in_eLTS_and_STS_from_TCGA_Cell_2013_database

Paper: PMC11341684
